Paper: PMC11211642
Gene lists read by software from the paper's tables and supplementary files (Rummagene). Names were converted to human gene symbols, whatever the organism studied; row order is not kept.

Column: OncolRes-32-42456-s002.xlsx-Sheet1-Table_S2_The_list_of_differentially_expressed_genes_between_U87-vector_and_U87-IKIP_cells
Genes (1271): A4GALT ABCA13 ABCA2 ABCA5 ABCA7 ABCA8 ABCB1 ABCC3 ABCC6 ABCC9 ABCG4 ABI3BP ABTB3 ACAP1 ACAT2 ACCS ACP5 ACSF2 ACVR1C ACVR2B ACVRL1 ADAM19 ADAM21 ADAM22 ADAM23 ADAM33 ADAMTS12 ADAMTS14 ADAMTS15 ADAMTS20 ADAMTS7 ADARB1 ADD3 ADGRB2 ADGRB3 ADGRG6 ADGRL2 ADGRL3 ADH1B ADH7 ADORA1 ADRA1B ADSS1 AEBP1 AGAP2 AGL AGRN AGT AHRR AK4 AKAP6 AKR1B1 AKR1C1 AKR1C3 ALDH3A1 ALDH3A2 ALDH5A1 AMH AMOT AMY2B ANK1 ANKRD33B ANLN ANO5 ANXA2 AOX1 AP1G2 AP3B2 APLP1 APOBEC3F APOBR APOL1 AR ARFGEF3 ARHGAP11A ARHGAP28 ARHGAP31 ARHGAP44 ARHGDIB ARHGEF3 ARHGEF37 ARHGEF5 ARID5A ARID5B ARMC9 ARMH4 ARNT2 ARRB1 ASAP3 ASIC1 ASS1 ASXL3 ATP10A ATP2A3 ATP6V1G2 ATP7B ATP8B3 ATP8B4 AUNIP AURKA AURKB AVPI1 AXIN2 B3GALT1 B3GNT7 B9D1 BCAM BCHE BCL2A1 BCL3 BDH1 BDKRB2 BEX2 BIRC7 BLVRB BMF BMP2 BMP4 BMP6 BOC BRCA1 BRINP3 BRSK1 BRSK2 BTBD19 BTBD8 BTG2 BZW1 C11orf21 C13orf46 C1QL1 C1QL4 C1QTNF1 C1QTNF6 C1R C1RL C1S C1orf198 C4BPA C5AR1 C6orf132 CA11 CABCOCO1 CACFD1 CACHD1 CACNA1G CACNA2D3 CACNG8 CADM1 CADM4 CADPS CALCRL CAPN3 CAPN5 CAPS CASQ1 CBLN3 CBX6 CCDC102B CCDC110 CCDC184 CCDC191 CCDC30 CCDC40 CCDC88B CCL26 CCN4 CCNA2 CCNB3 CCNJL CCR7 CD24 CD4 CD80 CD81 CDC20 CDC25C CDC45 CDCA2 CDCA5 CDCA8 CDH10 CDH20 CDH6 CDH7 CDHR2 CDHR3 CDHR4 CDK18 CDON CDT1 CDYL2 CEBPD CELF2 CELSR1 CELSR2 CENPI CENPL CENPM CEP126 CERCAM CES1 CES3 CFAP91 CFAP96 CFH CGNL1 CHAC2 CHAD CHDH CHI3L1 CHRDL1 CHRM3 CHRNA7 CHSY3 CIITA CITED4 CKAP2L CKS1B CLCA2 CLCNKA CLIP3 CLMN CLSTN3 CMPK2 CMTM3 CMTM8 CNDP1 CNTN5 CNTNAP2 CNTNAP3 CNTNAP3B COL11A1 COL12A1 COL13A1 COL14A1 COL1A1 COL1A2 COL24A1 COL27A1 COL3A1 COL4A3 COL4A4 COL4A5 COL5A1 COL5A2 COL5A3 COL6A1 COL6A3 COL6A6 COL8A1 COL8A2 COL9A2 COL9A3 COLQ COMP CORO2A COXFA4L2 CPA3 CPA6 CPE CPNE8 CPPED1 CPT1C CPZ CRABP2 CRACD CREB3L3 CREG1 CRELD1 CRIP2 CRYAB CSDC2 CSGALNACT1 CSMD3 CSRNP3 CSRP3 CSTB CTF1 CTSO CXCL16 CXCR6 CYB5R2 CYBA CYP1A1 CYP1B1 CYP26B1 CYP27C1 CYP2E1 CYP2J2 CYP2S1 CYRIA CYSLTR1 CYSRT1 CYTIP DACH1 DAPK1 DAPK2 DBN1 DBNDD1 DCC DCHS2 DCN DDIT4 DDIT4L DDR1 DDX39A DDX3Y DENND6B DEPP1 DHCR7 DHFR2 DHRS2 DHRS9 DIAPH3 DIO2 DKK3 DLG3 DLG4 DMBX1 DMRTA2 DNAAF11 DNAH1 DNAH6 DNAH7 DNAJC12 DNM1 DNM3 DNMT3A DOCK6 DOCK8 DOK4 DOK5 DOK6 DRAXIN DRC12 DRGX DRP2 DSCAM DSG3 DUS3L DUSP6 DUSP8 DYSF DZIP3 EBF2 ECE1 ECH1 EDIL3 EDNRB EEF1A2 EFHC1 EFNA5 EGF EHD3 EHHADH EIF1AY ELAPOR2 ELFN1 ELOVL4 ELOVL7 ENO3 ENPP2 EPB41L1 EPB41L5 EPHA7 EPHB2 EPHX1 EPN2 EPPK1 EPS8L2 ERG ERO1B ESM1 ESPNL EVI2A EVI2B EVL EXOC3L1 EYA4 F3 FABP7 FAIM2 FAM107A FAM20C FAM43B FAM8A1 FANK1 FBLIM1 FBLN7 FBN1 FBN2 FBXO44 FBXO6 FBXW10B FCGR2A FCGRT FGD4 FGD6 FGF1 FGF12 FGL2 FHIT FHL1 FHL3 FILIP1L FLRT3 FMNL1 FMO3 FMO4 FMO5 FNBP1L FNDC10 FNDC11 FNDC4 FOLR1 FOSL1 FOXF1 FRK FRY FSTL4 FYB2 FZD7 FZD8 GAA GABARAPL1 GABRA2 GABRA3 GAGE2A GALNT15 GALNT16 GALNT2 GALNT5 GAREM1 GATA6 GBP2 GBP4 GCA GCNT1 GCNT4 GCOM1 GDF6 GFPT2 GGT7 GIMAP2 GINS2 GINS4 GIPR GLCE GLDN GLI1 GLI2 GLIPR1L2 GLIPR2 GLUL GNG13 GNG2 GPC1 GPC5 GPM6A GPR155 GPR162 GPR78 GPRC5A GPRC5C GRB7 GREB1 GREM2 GRIA3 GRIA4 GRIK2 GSN GSTA4 GUCY1A1 H2BC21 H2BC5 H3C6 HAND2 HAPLN3 HASPIN HDAC10 HEG1 HEPH HEXD HEY1 HGF HHIPL2 HIC1 HID1 HIPK3 HLA-B HLA-DMB HLA-DPA1 HLF HMCN1 HMGA2 HMGCLL1 HMMR HMOX1 HMSD HOMER2 HR HS3ST1 HS6ST3 HSD11B1 HSD11B1L HSF4 HSPA2 HSPB7 HSPG2 HYAL1 ICA1L ICAM1 ID2 IDH2 IFFO2 IFITM1 IFITM2 IFITM3 IGDCC4 IGFBP4 IGSF1 IGSF10 IL11 IL13RA2 IL1RN IL23R IL27RA IL33 IL36B IL36RN INAFM1 INKA2 IPO5 IQGAP2 IQSEC1 IQSEC2 IRX5 ITGA11 ITGA7 ITGA8 ITGB8 ITM2A ITM2B ITM2C ITPRIPL1 JAG1 JAKMIP2 JAM2 JHY JPH1 KBTBD3 KCNAB2 KCNB1 KCND2 KCNE4 KCNH8 KCNJ2 KCNQ5 KCNS1 KCNT2 KCTD12 KDM5B KDM5D KIAA0513 KIF24 KLF2 KLF8 KLHDC9 KLHL21 KLHL3 KLK1 KLKB1 KPNA2 KREMEN1 KRT14 KRT16 KRT75 KRT8 KRTAP13-2 KSR1 L1CAM LAMA2 LAMA5 LAMB2 LAMB3 LAMC2 LBH LBP LCE2A LDHD LDLRAD4 LGALS3BP LIMCH1 LIMS2 LIN7A LMOD1 LOC102724428 LOC102724560 LOC728392 LOC728743 LOXL1 LOXL2 LOXL3 LPAR2 LPIN3 LRAT LRATD2 LRCH2 LRP1B LRP3 LRP4 LRRC17 LRRC75B LRRN4CL LRRTM4 LTBP2 LTBP3 LTBP4 LUM LY6E LYAR LZTS3 MACROD2 MAF MAFB MAGEA6 MAGEC2 MAGEC3 MALL MAML3 MAN1C1 MAP2 MAP3K21 MAP3K8 MAP3K9 MAP7 MAPK10 MAPT MARCHF3 MASP1 MAST1 MATR3 MC5R MCAM MCM2 MCM7 MDGA2 MDH1B ME1 MEFV MEIS3 MEOX2 MET METTL25 MFAP2 MFAP4 MFGE8 MGAT4C MGAT5 MGP MGST2 MISP3 MMP1 MMP11 MMP12 MMP19 MMP3 MN1 MPDZ MPP2 MPP7 MRAS MRC2 MRTFB MRTO4 MTFR2 MTG1 MTUS2 MUC1 MUC15 MX2 MXD4 MXRA8 MYBPH MYC MYCT1 MYL12A MYL9 MYLK2 MYO1D MYO5B MYZAP NANOS1 NAP1L2 NAT14 NAT16 NAV3 NCAM1 NCAPH NCKAP1L NCKAP5 NDRG2 NDRG4 NECTIN2 NEIL3 NEK10 NEMP1 NEO1 NES NFE2 NHERF2 NHS NID2 NINL NLGN4Y NLRP1 NMUR2 NNMT NOL4L NOTCH3 NOVA1 NPAS2 NPC1L1 NPTXR NR1H3 NR2F1 NRCAM NRP2 NTSR1 NUDT18 NYAP1 OBSCN OBSL1 ODC1 OLFML1 OLFML2A OMA1 OPLAH OPRL1 OR7C1 ORC1 OSBPL10 OSBPL5 OSGIN1 OXTR P2RX6 P2RY6 PADI3 PADI4 PAGE2 PAK3 PAK4 PANX2 PAQR8 PARP8 PARPBP PATJ PBXIP1 PCDH1 PCDH11X PCDH18 PCDH7 PCDHA11 PCDHA4 PCDHB10 PCDHB11 PCDHB12 PCDHB14 PCDHB2 PCDHB5 PCDHB7 PCDHB8 PCDHGA10 PCDHGB7 PCDHGC3 PCDHGC5 PCLAF PCLO PCSK5 PDE1A PDE1C PDE3A PDE5A PDGFD PDGFRA PDGFRB PDK3 PDK4 PDPN PDZD7 PECAM1 PGF PGGHG PGM2L1 PHF21B PHOSPHO1 PI15 PIANP PIEZO2 PIF1 PIGZ PIK3C2B PIK3CD PIK3IP1 PIK3R3 PIP5KL1 PIR PJVK PKDCC PKIB PKP2 PLA2G4C PLAAT4 PLAC9 PLAT PLAU PLAUR PLCD1 PLCD4 PLCH2 PLCL2 PLCXD3 PLEKHG3 PLEKHG4 PLEKHG5 PLEKHH1 PLEKHH2 PLIN4 PLK1 PLK4 PLP1 PLPP1 PLPP4 PLPP7 PLPPR4 PLXDC1 PLXNA2 PLXNA4 PLXNB1 PLXND1 PMEL PNPLA7 PNRC1 PODNL1 PODXL POLD4 POLR1E POLR1G POPDC1 POPDC3 PPFIA4 PPFIBP2 PPIF PPM1J PPM1K PPM1L PPP1R14C PPP1R15A PPP1R26 PPT2 PRKAR2B PRKCD PRKN PRPS1 PRR11 PRR36 PRRT1 PRRT3 PRRX2 PRSS35 PRTG PRUNE2 PRX PSD PSD2 PSD3 PSMC3IP PTAFR PTCH1 PTCH2 PTGER2 PTGFRN PTGS1 PTGS2 PTK2B PTK7 PTN PTPN13 PTPN5 PTPRB PTPRD PTPRE PTPRH PTPRO PTPRU PUDP PURG QPRT RAB17 RAB38 RAB3IL1 RAB42 RAB6B RAB7B RAB9B RAC2 RAD51AP2 RAD54B RAET1E RAI2 RAMP1 RANBP3L RAPGEF4 RASA4B RASL11A RASSF2 RASSF4 RASSF5 RAVER2 RBM20 RBM24 RBM44 RBMS3 RBP5 RCAN2 RCC1 RCOR2 RCSD1 RECK REEP2 REEP6 RERG RFLNB RFTN2 RGS11 RHBDF2 RHOBTB1 RHOJ RHPN1 RIBC1 RIMKLB RIMS3 RNASE1 RND2 RNF112 RNF128 RNF180 RNF208 ROM1 RORC RRAGD RSPO3 RTBDN RTN1 RTN4RL1 RTN4RL2 RUMY4 RUNDC3B RYR2 S100A4 S1PR1 S1PR5 SACK1D SALL2 SAMD11 SAMD14 SAPCD2 SATB1 SAXO3 SAXO4 SCARF2 SCART1 SCG2 SCN1B SCN2A SCN2B SCN3A SCN4B SEC31B SECTM1 SEL1L3 SELENBP1 SELENOM SELENOP SEMA3B SEMA3D SEMA4D SEMA6B SEPTIN6 SERINC2 SERPINB7 SERPINB8 SERPINE2 SERPINH1 SESN3 SETBP1 SEZ6L2 SFMBT2 SFRP1 SFRP2 SFRP4 SGCD SGCZ SGIP1 SGMS2 SGPP2 SH2D5 SH3BGRL2 SH3BP2 SH3RF3 SH3TC1 SH3TC2 SH3YL1 SHTN1 SIDT2 SIK1 SIPA1L2 SKA1 SLAMF7 SLC12A5 SLC12A7 SLC12A8 SLC14A1 SLC14A2 SLC17A7 SLC1A1 SLC1A3 SLC22A17 SLC24A3 SLC25A13 SLC29A2 SLC29A3 SLC29A4 SLC2A10 SLC2A12 SLC38A4 SLC39A2 SLC44A5 SLC45A1 SLC45A3 SLC47A2 SLC4A11 SLC4A4 SLC52A3 SLC5A3 SLC6A12 SLC6A16 SLC6A9 SLC7A11 SLC9A2 SLC9A5 SLC9A9 SLCO1B3 SLCO2B1 SLITRK3 SLITRK4 SLITRK6 SMAD9 SMARCA1 SMARCD3 SMOC1 SMOX SNAP25 SNED1 SOBP SOCS2 SOD3 SORBS2 SOX4 SP140 SPAG4 SPANXB1 SPANXD SPATA13 SPATA20 SPC24 SPECC1 SPHK1 SPINK1 SPMIP4 SPRY1 SPTBN4 SPTLC3 SRGAP3 SRGN SRPX2 SSC5D SSH1 ST18 ST6GAL1 ST6GALNAC5 ST8SIA4 STAC STARD10 STARD5 STAT5A STING1 STK31 STK33 STMN3 STON1 STXBP6 SULF1 SYCP2 SYNGR3 SYNM SYNPO SYPL2 SYT16 SYTL2 SYTL4 TAFA2 TAGLN TARS3 TBC1D10C TBC1D19 TBX2 TCAF2 TCIM TCN2 TCP11L2 TENM1 TENM4 TENT5C TFEB TFEC TFPI2 TGFB3 TGFBI TGIF2LX THBS1 THBS2 THBS3 THNSL2 THRB THSD7A TIE1 TIMM8A TIMP3 TIMP4 TLCD2 TLN2 TLR4 TLX2 TMEM119 TMEM121 TMEM132A TMEM132B TMEM132D TMEM150A TMEM171 TMEM178B TMEM198 TMEM229B TMEM232 TMEM236 TMEM25 TMEM255A TMEM26 TMEM35A TMEM59L TMEM8B TMEM98 TMOD1 TMOD2 TMPRSS2 TMT1B TMTC1 TMTC2 TNFAIP2 TNFRSF10A TNFRSF11B TNFRSF12A TNFRSF14 TNFRSF21 TNFRSF25 TNIK TNS1 TNS2 TNXB TOMM40 TP53I11 TPD52 TPD52L1 TPPP3 TRAIP TRANK1 TRAPPC6A TRDN TRIB2 TRIM54 TRIM66 TRMT9B TRO TRPC1 TRPM8 TRPV3 TRPV5 TRPV6 TSHZ2 TSLP TSPAN14 TSPAN15 TSPAN18 TSPAN32 TSPAN7 TSPAN9 TSPOAP1 TTC9 TTK TTLL1 TTLL3 TUBB4A UBE2S UCHL1 UCN UGT8 UHRF1 ULK2 UNC5B UQCR10 USP2 USP51 USP9Y UTY VASH1 VCAM1 VMAC VSIG10L VSIR VSNL1 VWA3B VWA5A VWDE WDR62 WDR72 WIPF1 WNT11 WNT3 WNT9B XAF1 XKRX XRCC2 YPEL2 YPEL3 YPEL4 ZBTB10 ZBTB42 ZBTB46 ZC3H12B ZFY ZG16B ZIC2 ZIK1 ZMAT1 ZMAT3 ZNF362 ZNF395 ZNF396 ZNF467 ZNF512B ZNF517 ZNF530 ZNF554 ZNF608 ZNF641 ZNF66 ZNF93 ZPLD1 ZSCAN31

Column: OncolRes-32-42456-s002.xlsx-Sheet1-Unnamed_1
Genes (1267): A4GALT ABCA13 ABCA2 ABCA5 ABCA7 ABCA8 ABCB1 ABCC3 ABCC6 ABCC9 ABCG4 ABI3BP ABTB3 ACAP1 ACAT2 ACCS ACP5 ACSF2 ACVR1C ACVR2B ACVRL1 ADAM19 ADAM21 ADAM22 ADAM23 ADAM33 ADAMTS12 ADAMTS14 ADAMTS15 ADAMTS20 ADAMTS7 ADARB1 ADD3 ADGRB2 ADGRB3 ADGRG6 ADGRL2 ADGRL3 ADH1B ADH7 ADORA1 ADRA1B ADSS1 AEBP1 AGAP2 AGL AGRN AGT AHRR AK4 AKAP6 AKR1B1 AKR1C1 AKR1C3 ALDH3A1 ALDH3A2 ALDH5A1 AMH AMOT AMY2B ANK1 ANKRD33B ANLN ANO5 ANXA2 AOX1 AP1G2 AP3B2 APLP1 APOBEC3F APOBR APOL1 AR ARFGEF3 ARHGAP11A ARHGAP28 ARHGAP31 ARHGAP44 ARHGDIB ARHGEF3 ARHGEF37 ARHGEF5 ARID5A ARID5B ARMC9 ARMH4 ARNT2 ARRB1 ASAP3 ASIC1 ASS1 ASXL3 ATP10A ATP2A3 ATP6V1G2 ATP7B ATP8B3 ATP8B4 AUNIP AURKA AURKB AVPI1 AXIN2 B3GALT1 B3GNT7 B9D1 BCAM BCHE BCL2A1 BCL3 BDH1 BDKRB2 BEX2 BIRC7 BLVRB BMF BMP2 BMP4 BMP6 BOC BRCA1 BRINP3 BRSK1 BRSK2 BTBD19 BTBD8 BTG2 BZW1 C11orf21 C13orf46 C1QL1 C1QL4 C1QTNF1 C1QTNF6 C1R C1RL C1S C1orf198 C4BPA C5AR1 C6orf132 CA11 CABCOCO1 CACFD1 CACHD1 CACNA1G CACNA2D3 CACNG8 CADM1 CADM4 CADPS CALCRL CAPN3 CAPN5 CAPS CASQ1 CBLN3 CBX6 CCDC102B CCDC110 CCDC184 CCDC191 CCDC30 CCDC40 CCDC88B CCL26 CCN4 CCNA2 CCNB3 CCNJL CCR7 CD24 CD4 CD80 CD81 CDC20 CDC25C CDC45 CDCA2 CDCA5 CDCA8 CDH10 CDH20 CDH6 CDH7 CDHR2 CDHR3 CDHR4 CDK18 CDON CDT1 CDYL2 CEBPD CELF2 CELSR1 CELSR2 CENPI CENPL CENPM CEP126 CERCAM CES1 CES3 CFAP91 CFAP96 CFH CGNL1 CHAC2 CHAD CHDH CHI3L1 CHRDL1 CHRM3 CHRNA7 CHSY3 CIITA CITED4 CKAP2L CKS1B CLCA2 CLCNKA CLIP3 CLMN CLSTN3 CMPK2 CMTM3 CMTM8 CNDP1 CNTN5 CNTNAP2 CNTNAP3 CNTNAP3B COL11A1 COL12A1 COL13A1 COL14A1 COL1A1 COL1A2 COL24A1 COL27A1 COL3A1 COL4A3 COL4A4 COL4A5 COL5A1 COL5A2 COL5A3 COL6A1 COL6A3 COL6A6 COL8A1 COL8A2 COL9A2 COL9A3 COLQ COMP CORO2A COXFA4L2 CPA3 CPA6 CPE CPNE8 CPPED1 CPT1C CPZ CRABP2 CRACD CREB3L3 CREG1 CRELD1 CRIP2 CRYAB CSDC2 CSGALNACT1 CSMD3 CSRNP3 CSRP3 CSTB CTF1 CTSO CXCL16 CXCR6 CYB5R2 CYBA CYP1A1 CYP1B1 CYP26B1 CYP27C1 CYP2E1 CYP2J2 CYP2S1 CYRIA CYSLTR1 CYSRT1 CYTIP DACH1 DAPK1 DAPK2 DBN1 DBNDD1 DCC DCHS2 DCN DDIT4 DDIT4L DDR1 DDX39A DDX3Y DENND6B DEPP1 DHCR7 DHFR2 DHRS2 DHRS9 DIAPH3 DIO2 DKK3 DLG3 DLG4 DMBX1 DMRTA2 DNAAF11 DNAH1 DNAH6 DNAH7 DNAJC12 DNM1 DNM3 DNMT3A DOCK6 DOCK8 DOK4 DOK5 DOK6 DRAXIN DRC12 DRGX DRP2 DSCAM DSG3 DUS3L DUSP6 DUSP8 DYSF DZIP3 EBF2 ECE1 ECH1 EDIL3 EDNRB EEF1A2 EFHC1 EFNA5 EGF EHD3 EHHADH EIF1AY ELAPOR2 ELFN1 ELOVL4 ELOVL7 ENO3 ENPP2 EPB41L1 EPB41L5 EPHA7 EPHB2 EPHX1 EPN2 EPPK1 EPS8L2 ERG ERO1B ESM1 ESPNL EVI2A EVI2B EVL EXOC3L1 EYA4 F3 FABP7 FAIM2 FAM107A FAM20C FAM43B FAM8A1 FANK1 FBLIM1 FBLN7 FBN1 FBN2 FBXO44 FBXO6 FBXW10B FCGR2A FCGRT FGD4 FGD6 FGF1 FGF12 FGL2 FHIT FHL1 FHL3 FILIP1L FLRT3 FMNL1 FMO3 FMO4 FMO5 FNBP1L FNDC10 FNDC11 FNDC4 FOLR1 FOSL1 FOXF1 FRK FRY FSTL4 FYB2 FZD7 FZD8 GAA GABARAPL1 GABRA2 GABRA3 GAGE2A GALNT15 GALNT16 GALNT2 GALNT5 GAREM1 GATA6 GBP2 GBP4 GCA GCNT1 GCNT4 GCOM1 GDF6 GFPT2 GGT7 GIMAP2 GINS2 GINS4 GIPR GLCE GLDN GLI1 GLI2 GLIPR1L2 GLIPR2 GLUL GNG13 GNG2 GPC1 GPC5 GPM6A GPR155 GPR162 GPR78 GPRC5A GPRC5C GRB7 GREB1 GREM2 GRIA3 GRIA4 GRIK2 GSN GSTA4 GUCY1A1 H2BC21 H2BC5 H3C6 HAND2 HAPLN3 HASPIN HDAC10 HEG1 HEPH HEXD HEY1 HGF HHIPL2 HIC1 HID1 HIPK3 HLA-B HLA-DMB HLA-DPA1 HLF HMCN1 HMGA2 HMGCLL1 HMMR HMOX1 HMSD HOMER2 HR HS3ST1 HS6ST3 HSD11B1 HSD11B1L HSF4 HSPA2 HSPB7 HSPG2 HYAL1 ICA1L ICAM1 ID2 IDH2 IFFO2 IFITM1 IFITM2 IFITM3 IGDCC4 IGFBP4 IGSF1 IGSF10 IL11 IL13RA2 IL1RN IL23R IL27RA IL33 IL36B IL36RN INAFM1 INKA2 IPO5 IQGAP2 IQSEC1 IQSEC2 IRX5 ITGA11 ITGA7 ITGA8 ITGB8 ITM2A ITM2B ITM2C ITPRIPL1 JAG1 JAKMIP2 JAM2 JHY JPH1 KBTBD3 KCNAB2 KCNB1 KCND2 KCNE4 KCNH8 KCNJ2 KCNQ5 KCNS1 KCNT2 KCTD12 KDM5B KDM5D KIAA0513 KIF24 KLF2 KLF8 KLHDC9 KLHL21 KLHL3 KLK1 KLKB1 KPNA2 KREMEN1 KRT14 KRT16 KRT75 KRT8 KRTAP13-2 KSR1 L1CAM LAMA2 LAMA5 LAMB2 LAMB3 LAMC2 LBH LBP LCE2A LDHD LDLRAD4 LGALS3BP LIMCH1 LIMS2 LIN7A LMOD1 LOXL1 LOXL2 LOXL3 LPAR2 LPIN3 LRAT LRATD2 LRCH2 LRP1B LRP3 LRP4 LRRC17 LRRC75B LRRN4CL LRRTM4 LTBP2 LTBP3 LTBP4 LUM LY6E LYAR LZTS3 MACROD2 MAF MAFB MAGEA6 MAGEC2 MAGEC3 MALL MAML3 MAN1C1 MAP2 MAP3K21 MAP3K8 MAP3K9 MAP7 MAPK10 MAPT MARCHF3 MASP1 MAST1 MATR3 MC5R MCAM MCM2 MCM7 MDGA2 MDH1B ME1 MEFV MEIS3 MEOX2 MET METTL25 MFAP2 MFAP4 MFGE8 MGAT4C MGAT5 MGP MGST2 MISP3 MMP1 MMP11 MMP12 MMP19 MMP3 MN1 MPDZ MPP2 MPP7 MRAS MRC2 MRTFB MRTO4 MTFR2 MTG1 MTUS2 MUC1 MUC15 MX2 MXD4 MXRA8 MYBPH MYC MYCT1 MYL12A MYL9 MYLK2 MYO1D MYO5B MYZAP NANOS1 NAP1L2 NAT14 NAT16 NAV3 NCAM1 NCAPH NCKAP1L NCKAP5 NDRG2 NDRG4 NECTIN2 NEIL3 NEK10 NEMP1 NEO1 NES NFE2 NHERF2 NHS NID2 NINL NLGN4Y NLRP1 NMUR2 NNMT NOL4L NOTCH3 NOVA1 NPAS2 NPC1L1 NPTXR NR1H3 NR2F1 NRCAM NRP2 NTSR1 NUDT18 NYAP1 OBSCN OBSL1 ODC1 OLFML1 OLFML2A OMA1 OPLAH OPRL1 OR7C1 ORC1 OSBPL10 OSBPL5 OSGIN1 OXTR P2RX6 P2RY6 PADI3 PADI4 PAGE2 PAK3 PAK4 PAK6 PANX2 PAQR8 PARP8 PARPBP PATJ PBXIP1 PCDH1 PCDH11X PCDH18 PCDH7 PCDHA11 PCDHA4 PCDHB10 PCDHB11 PCDHB12 PCDHB14 PCDHB2 PCDHB5 PCDHB7 PCDHB8 PCDHGA10 PCDHGB7 PCDHGC3 PCDHGC5 PCLAF PCLO PCSK5 PDE1A PDE1C PDE3A PDE5A PDGFD PDGFRA PDGFRB PDK3 PDK4 PDPN PDZD7 PECAM1 PGF PGGHG PGM2L1 PHF21B PHOSPHO1 PI15 PIANP PIEZO2 PIF1 PIGZ PIK3C2B PIK3CD PIK3IP1 PIK3R3 PIP5KL1 PIR PJVK PKDCC PKIB PKP2 PLA2G4C PLAAT4 PLAC9 PLAT PLAU PLAUR PLCD1 PLCD4 PLCH2 PLCL2 PLCXD3 PLEKHG3 PLEKHG4 PLEKHG5 PLEKHH1 PLEKHH2 PLIN4 PLK1 PLK4 PLP1 PLPP1 PLPP4 PLPP7 PLPPR4 PLXDC1 PLXNA2 PLXNA4 PLXNB1 PLXND1 PMEL PNPLA7 PNRC1 PODNL1 PODXL POLD4 POLR1E POLR1G POPDC1 POPDC3 PPFIA4 PPFIBP2 PPIF PPM1J PPM1K PPM1L PPP1R14C PPP1R15A PPP1R26 PPT2 PRKAR2B PRKCD PRKN PRPS1 PRR11 PRR36 PRRT1 PRRT3 PRRX2 PRSS35 PRTG PRUNE2 PRX PSD PSD2 PSD3 PSMC3IP PTAFR PTCH1 PTCH2 PTGER2 PTGFRN PTGS1 PTGS2 PTK2B PTK7 PTN PTPN13 PTPN5 PTPRB PTPRD PTPRE PTPRH PTPRO PTPRU PUDP PURG QPRT RAB17 RAB38 RAB3IL1 RAB42 RAB6B RAB7B RAB9B RAC2 RAD51AP2 RAD54B RAET1E RAI2 RAMP1 RANBP3L RAPGEF4 RASA4B RASL11A RASSF2 RASSF4 RASSF5 RAVER2 RBM20 RBM24 RBM44 RBMS3 RBP5 RCAN2 RCC1 RCOR2 RCSD1 RECK REEP2 REEP6 RERG RFLNB RFTN2 RGS11 RHBDF2 RHOBTB1 RHOJ RHPN1 RIBC1 RIMKLB RIMS3 RNASE1 RND2 RNF112 RNF128 RNF180 RNF208 ROM1 RORC RRAGD RSPO3 RTBDN RTN1 RTN4RL1 RTN4RL2 RUMY4 RUNDC3B RYR2 S100A4 S1PR1 S1PR5 SACK1D SALL2 SAMD11 SAMD14 SAPCD2 SATB1 SAXO4 SCARF2 SCART1 SCG2 SCN1B SCN2A SCN2B SCN3A SCN4B SEC31B SECTM1 SEL1L3 SELENBP1 SELENOM SELENOP SEMA3B SEMA3D SEMA4D SEMA6B SEPTIN6 SERINC2 SERPINB7 SERPINB8 SERPINE2 SERPINH1 SESN3 SETBP1 SEZ6L2 SFMBT2 SFRP1 SFRP2 SFRP4 SGCD SGCZ SGIP1 SGMS2 SGPP2 SH2D5 SH3BGRL2 SH3BP2 SH3RF3 SH3TC1 SH3TC2 SH3YL1 SHTN1 SIDT2 SIK1 SIPA1L2 SKA1 SLAMF7 SLC12A5 SLC12A7 SLC12A8 SLC14A1 SLC14A2 SLC17A7 SLC1A1 SLC1A3 SLC22A17 SLC24A3 SLC25A13 SLC29A2 SLC29A3 SLC29A4 SLC2A10 SLC2A12 SLC38A4 SLC39A2 SLC44A5 SLC45A1 SLC45A3 SLC47A2 SLC4A11 SLC4A4 SLC52A3 SLC5A3 SLC6A12 SLC6A16 SLC6A9 SLC7A11 SLC9A2 SLC9A5 SLC9A9 SLCO1B3 SLCO2B1 SLITRK3 SLITRK4 SLITRK6 SMAD9 SMARCA1 SMARCD3 SMOC1 SMOX SNAP25 SNED1 SOBP SOCS2 SOD3 SORBS2 SOX4 SP140 SPAG4 SPANXB1 SPANXD SPATA13 SPATA20 SPC24 SPECC1 SPHK1 SPINK1 SPMIP4 SPRY1 SPTBN4 SPTLC3 SRGAP3 SRGN SRPX2 SSC5D SSH1 ST18 ST6GAL1 ST6GALNAC5 ST8SIA4 STAC STARD10 STARD5 STAT5A STING1 STK31 STK33 STMN3 STON1 STXBP6 SULF1 SYCP2 SYNGR3 SYNM SYNPO SYPL2 SYT16 SYTL2 SYTL4 TAFA2 TAGLN TARS3 TBC1D10C TBC1D19 TBX2 TCAF2 TCIM TCN2 TCP11L2 TENM1 TENM4 TENT5C TFEB TFEC TFPI2 TGFB3 TGFBI TGIF2LX THBS1 THBS2 THBS3 THNSL2 THRB THSD7A TIE1 TIMM8A TIMP3 TIMP4 TLCD2 TLN2 TLR4 TLX2 TMEM119 TMEM121 TMEM132A TMEM132B TMEM132D TMEM150A TMEM171 TMEM178B TMEM198 TMEM229B TMEM232 TMEM236 TMEM25 TMEM255A TMEM26 TMEM35A TMEM59L TMEM8B TMEM98 TMOD1 TMOD2 TMPRSS2 TMT1B TMTC1 TMTC2 TNFAIP2 TNFRSF10A TNFRSF11B TNFRSF12A TNFRSF14 TNFRSF21 TNFRSF25 TNIK TNS1 TNS2 TNXB TOMM40 TP53I11 TPD52 TPD52L1 TPPP3 TRAIP TRANK1 TRAPPC6A TRDN TRIB2 TRIM54 TRIM66 TRMT9B TRO TRPC1 TRPM8 TRPV3 TRPV5 TRPV6 TSHZ2 TSLP TSPAN14 TSPAN15 TSPAN18 TSPAN32 TSPAN7 TSPAN9 TSPOAP1 TTC9 TTK TTLL1 TTLL3 TUBB4A UBE2S UCHL1 UCN UGT8 UHRF1 ULK2 UNC5B UQCR10 USP2 USP51 USP9Y UTY VASH1 VCAM1 VMAC VSIG10L VSIR VSNL1 VWA3B VWA5A VWDE WDR62 WDR72 WIPF1 WNT11 WNT3 WNT9B XAF1 XKRX XRCC2 YPEL2 YPEL3 YPEL4 ZBTB10 ZBTB42 ZBTB46 ZC3H12B ZFY ZG16B ZIC2 ZIK1 ZMAT1 ZMAT3 ZNF362 ZNF395 ZNF396 ZNF467 ZNF512B ZNF517 ZNF530 ZNF554 ZNF608 ZNF641 ZNF66 ZNF93 ZPLD1 ZSCAN31
